Paper: PMC7959721
Source: Rummagene, which extracts columns of genes from supplementary tables. Genes are given as human symbols even where the study used another organism, and not in the table's order.

Column: Table_2.xlsx-DEGs-KO_name
Caption: The names of the repository/repositories and accession number(s) can be found in the article/ **Supplementary Material**  Click here for additional data file
Genes (171): CTRL CTSG FN1 SULT2B1 CTSS IL1RAP EBP PLIN1 HPSE MOGS BCL2 ABCG5 PDE4A SLC6A3 APEX1 LUM MGAM PDE2A CARNMT1 CTSL CCR4 NNMT DRD1 KMT5A HSD11B1 SST CPE BHMT ITGA6 DGAT1 CPA1 CMPK2 DSP DSG2 CCL20 PTGER1 TMPRSS2 IL13RA1 DHCR7 KCNMA1 BAIAP3 PCYT1A AK9 PRF1 SLC16A3 SFRP4 RSAD2 VIP ENPP6 RAB13 HSD11B2 UBC GPR37 GRIK1 MAPK8 PFKFB3 ABCA1 ACOX1 CEL CD200 ALG11 ABCB11 CPB1 CCR5 CA4 HYOU1 ITGB2 G6PC1 IAPP LHPP MUC2 PHOSPHO1 ITGA3 RRM1 CPT1A IGF2 ALK LEP ASGR1 JUNB F8 VWF APLNR IDO1 AGXT2 CTSZ TBKBP1 ATF6 SLC35A2 CPA2 PRL IGFBP3 GANAB NCAM1 BDKRB2 ADRA1B COX7A1 CLCNKB NECTIN1 DIO2 LIPA SCLY C6 ACOT7 MTHFD1 A2M ARHGEF26 CNTN1 GADD45A LYZ EEF1A1 C3 LRP2 HERC2 SIK1 COMT LIFR SYT1 MX1 SDR16C5 CLU SHISA5 MYC FABP7 STIM2 NRF1 HCN4 PRKG2 RMI2 MTHFD1L HHIP HOMER1 AQP9 ROBO1 PGM3 MEP1B TGM2 SSTR1 DOK1 PPP1R3A RAD54B SCN1B C1QBP OGT CH25H PHYH IGF1 PTGDS PLAU AQP7 INS HOXD10 PTGER2 RDH12 EGR2 STAT1 HPGD PTPRR MCHR2 RAMP1 CXCL12 CASP7 TGFBR2 APOB MPV17L HGF ITGAX ABCG1 DGAT2 GSN CYP7A1

Column: fendo-12-622315.nxml--Gene_name
Caption: they were found to mainly involve the energy-substance metabolism and immune response regulation ( **Table 2**)  Key DEGs in top 10 BP and top 10 KEGGCELABCG1ABCG5DGAT1UGT1A5UGT2A1UGT2B31UGT2C1COMTCYP7A1EBPDHCR7LSSLIPASQLEHSD11B2ALDH1A3ALDH3B1HPDBDKRB2CLUCDH2LRRC4CHGFMETCD276CNTN1AC3C6ITGAMITGB2ITGA6VWFCD22A2ML1IL6STCXCL12TNFRSF14
Genes (35): ITGA6 C3 CXCL12 LRRC4C EBP ALDH1A3 COMT ALDH3B1 BDKRB2 DGAT1 HGF CD22 CEL CDH2 LIPA CYP7A1 HPD TNFRSF14 C6 CD276 LSS UGT2A1 SQLE ITGAM ABCG1 VWF DHCR7 A2ML1 UGT1A5 ITGB2 IL6ST ABCG5 MET HSD11B2 CLU

Column: Table_1.docx-0-Gene_name
Caption: the transcriptome data for qRT-PCR analysis. The genes and primers sequences were shown in **Supplementary file S1**  Click here for additional data file
Genes (9): STC2 OPN5 TRIM47 MRC1 TBKBP1 PRDM1 DNASE2 SLC4A5 MEIG1
